Paper: PMC2377236
Source: Rummagene, which extracts columns of genes from supplementary tables. Genes are given as human symbols even where the study used another organism, and not in the table's order.

Column: 1471-2350-9-26.nxml--Locus
Caption: Blood sample of **1**  Characteristics of the mutations incorporated in our multiplex designMT-TL1MT-ND1MT-CO1MT-ATP6MT-ND3MT-ND4MT-ND5MT-ND6
Genes (7): MT-ATP6 MT-CO1 MT-ND1 MT-ND3 MT-ND4 MT-ND5 MT-ND6
